Source: Rummagene, which extracts columns of genes from supplementary tables. Genes are given as human symbols even where the study used another organism, and not in the table's order.

Genes (1845): VSTM4, LRRK2, DPYSL3, GK, SCN3B, NRCAM, ANKRD6, CCR1, KRT10, RADIL, EPHX2, USP2, CSRNP3, TFF3, A2M, SNCAIP, TENT5C, LY6G6C, SLC6A11, EDAR, FLVCR2, LOXL1, ABCG1, NSUN7, PODNL1, TP63, SULF1, TBX2, NFIX, SPRR3, RAET1G, CD200, SPAG17, ALOX5AP, NRSN2, CAB39L, NRROS, NHLH2, DLL4, LIX1L, DOCK4, TGM1, ZNF808, LDOC1, ALDH9A1, ATP1A2, SSBP3, TP73, NRARP, GLI1, MEF2C, ADA2, PLEKHO1, ZNF467, AUTS2, ZBTB7C, ZSCAN18, PMVK, NAPA, FMOD, SH3BGRL2, GIMAP8, CXCL9, CYP4F3, TMEM47, ARRB1, SYNPO, FAXDC2, ITGA9, MANSC1, RGS5, AZGP1, LARGE2, IFFO2, IMP3, EMP2, BATF, PTK6, CPVL, UBASH3A, SULT2B1, EVI2B, MYH11, PLD4, RHOJ, STAB1, GPD1, WAS, CNFN, CKMT1A, MPP7, PPP2R2C, CFD, JAM2, ACSL1, SPRR2E, FLNC, ATL1, ASAP3, KCNJ12, CA11, ARHGAP9, STIMATE-MUSTN1, PALM, NEXN, SEMA6C, SVIL, DOK6, KIF5C, IGSF1, IL2RG, GRAP, SFMBT2, MDFIC, SORBS1, CD6, PRSS3, FAM47E-STBD1, TMEM52, HAVCR2, EEIG2, RHCG, FOXO1, FNDC4, LILRB1, VIM, ABCA6, ZEB2, NOS1, CA3, PLA2G4D, TNFRSF1B, CMA1, GJA1, MTSS1, LPAR5, ADCYAP1R1, LILRA6, AP3B2, GALNT10, RAET1E, CKMT1B, PLLP, HSPA12A, CD209, KCNJ15, RAB3IL1, DCHS1, ANG, STON2, MT1M, GUCY2C, HSPA12B, DHRS9, GUCY1A1, GUCY1B1, EVPLL, TMEM98, TMEM45B, SORCS1, PCDHGB7, KLK11, CHPT1, ZNF772, SHE, COL21A1, AFF3, ZNF185, RGMA, OLFML1, ZNF208, PCDHB2, GREM1, FTCDNL1, CARMIL2, CTSW, ZFP36, POF1B, RCSD1, SLC13A4, KLF15, ADAP2, KANK4, PRKX, LIPK, ALDH1A1, MALL, PPP1R3C, SDCBP2, CDH23, SSBP2, GMFG, PITX1, CRYM, STC1, DUSP19, ARHGAP15, MMRN1, FAM135A, SHROOM2, HCST, FNTB, MCAM, GAS7, CYBB, S100B, PIK3C2G, PLAC9, SMARCD3, MEIS3, FILIP1L, HIPK2, SERPINB3, ZEB1, WNT3A, SCARA3, TSPAN32, SOWAHC, NRG2, AQP3, TPSB2, REEP1, PLCL2, CPQ, APBA1, CD93, CCDC159, CD300E, ACACB, PDGFD, SERPINB4, MYOT, CACNA1H, BDKRB1, F2RL2, NHERF1, POGLUT3, SLC22A3, CD34, CD36, KCNJ3, WNT5A, CIDEC, NFATC2, FARP2, PLA2G4E, HERC3, LYPD2, NCCRP1, CD164L2, S100A4, CYFIP2, GJA4, PKDCC, LAYN, SLC46A2, SNTB1, PALMD, DNAJB4, SGCG, FSTL4, SYNPO2L, ALDH3A1, EYA2, GPR146, UFSP2, FGL2, BMX, BMP6, BRME1, RGS1, TMEM204, MGST1, PDGFRB, LYVE1, ZNF385A, PDE3A, CAPN6, NEFL, CDKN1C, GRIK3, DOCK11, TUBA4A, ATOH8, ITGAM, EMCN, KBTBD11, S100A2, PCDH12, MT1E, CD27, FAM107A, SESN3, KCNE4, LMCD1, ZNF501, CLMP, GNAL, PEBP4, IGSF6, SEMA3G, FHIT, ZNF366, TP53I3, SCIN, CNTN4, TCIM, BICC1, PCOLCE2, RORA, RASSF10, ZFP36L2, EPGN, KCTD15, ZNF420, CLIC2, DCP1B, ELMO1, FNIP2, ITGAX, RTN1, HSPB8, TLE2, ANGPTL4, FGF13, CELF2, SELE, CD53, ARHGEF35, ARHGEF12, LUM, SLK, S100A9, PTGER3, GPNMB, CAVIN2, CXCR2, MEX3B, PECAM1, ARC, SERPINB9, FES, SELL, MXRA5, DSC1, SMAD7, FZD10, FCER1G, INPP5D, LILRB4, LRP1, ARHGEF6, KIF21B, F12, IL36R, NCF1, ANKRD35, SGCA, ACP3, SLC4A4, HECW2, SLC27A6, PDE3B, TGFB3, ALOX12B, C14orf132, ZNF331, DPT, VIT, MYOM3, HSPA2, SMPDL3A, PCDHGA2, GPX3, DIPK2A, MPPED2, TSPOAP1, ACVRL1, FPR1, SH3BGR, ANK2, CD1D, RBPMS2, C7, CYP26B1, HDAC4, CPEB3, CXCL17, DDIT4L, BCL11A, MGP, NACAD, IL36G, ASB2, ARLN, VSNL1, KCNT2, SLC47A1, EPHB1, NYNRIN, EPHX3, LAMB4, HCAR2, GRHL3, SERPINB5, RASD1, CADM1, MAL, MS4A7, TCF4, ABR, FUT6, NKG7, AKAP19, CHRDL1, TMEM168, CADPS2, SLC30A4, COL14A1, SELPLG, MEOX1, DAPL1, MYO18B, SCARF2, ABAT, MSR1, SHOX2, HCFC2, FRY, ABCA1, NDRG1, PLSCR4, EGFL7, MGST2, CHL1, GIMAP1, MAP1B, ANKRD22, CAND2, PMP22, LRRC32, ATP6V1B2, GJA3, IRAG1, CYP4F12, BTN3A2, VWF, ABHD6, PLA2G4F, FAM20A, ABHD14A, THEM5, PERP, TENM4, NDNF, NRTN, SCARF1, MYO1G, GOLGA8O, LANCL3, INKA1, CPEB1, GHR, MB, PPP1R14A, SERPINB13, HIC1, DSP, ALDH5A1, LTF, SAMSN1, ASPNAT, DENND2C, MSX1, SEMA4D, ADAMTS4, TENM1, ITGA11, BGN, LMO2, NLRX1, FOXP1, RAB6B, SLC47A2, FGFR1, SDC2, TMEM229B, SUSD5, CCDC85A, PID1, IL33, FXYD1, PLXND1, CLIP3, GGTA1, TIAM1, ZNF436, ABCA3, ADGRL2, FBLN2, HOPX, PUS3, HR, CHIT1, ZSWIM5, PLEKHO2, NID1, RNF157, SDK2, C1R, COLEC12, BTG2, IGSF10, CXCR6, MAB21L4, DLX3, THRA, DTX1, PROS1, KRT14, TLL1, MYOM1, RCAN2, TMPRSS11D, MYH14, FABP3, TMEM25, MXD1, GZMM, RUNX3, ZNF350, ZNF853, MT1G, SPRR2A, HLX, EMILIN1, SLC16A9, SYNPO2, LAIR1, CAMK1, ZNF626, LIMS2, PLXDC1, TMEM132B, STXBP5, PRDM11, CH25H, CD8A, PPFIBP2, PDGFRA, PRRX2, ICAM2, CDH6, LBH, SMAD9, CPEB2, PRKN, SLC2A4, MAOB, UPK1A, ANGPTL7, EML1, CYBRD1, GFRA1, SERPINE2, TUSC1, OLFML2B, APOE, RASSF2, ZNF14, ZNF358, BARX2, RAB10, IGFBP5, SLC16A11, ANGPT2, CBR1, CREM, ANK1, CLCA2, HOOK3, PTGIS, ZCCHC24, IL36RN, RASGRP2, FBLN7, KLF2, ENDOU, CRIP1, ITGB3, TAGLN, CSF1R, KRT16, RCBTB2, PGLYRP4, CIITA, SHANK3, MYOC, VANGL2, HEPHL1, FHL1, PKP1, CD300A, COL8A2, EPHB6, RUNX1T1, PLA2G4A, COL6A1, CD37, SPNS2, PARM1, TLE3, ZNF703, NAGK, C1QB, ZFP36L1, DMD, KCTD12, NKAIN1, MANEA, SGSM1, CPS1, PAK6, SOSTDC1, RCN3, CHST2, ADAMTS15, WSCD2, SV2B, RHOV, DBI, SH3RF3, ALOX15, ACER1, TNNI1, CSF2RB, SHMT1, LTB, AQP1, CALML5, HBA2, PDCD4, RASGRP1, SPON2, HSPB1, BARX1, SPEF2, SASH1, PRUNE2, VCAM1, GGT6, JAM3, NDRG2, EMX2, MFAP5, BBOX1, TASL, SLC2A3, ZBTB16, LGALS9, CLDN5, UBE2QL1, DSC3, DOC2B, PDE4D, MMP2, MCF2L, MAPK8IP1, TNS2, SPRR2D, TMEM119, GPR4, LSP1, LDB3, TREX2, MAML3, CILK1, NCALD, MRC2, WNT2B, GASK1B, NIPAL1, ZNF521, FAM25A, GPM6B, SCNN1G, IL16, THSD7A, ST3GAL6, CD8B, SHISAL1, GFOD2, KLHDC8B, GNG2, THBS2, ZNF711, MSRB3, TLCD5, C1orf21, CD4, PGD, METTL24, GLI2, IFFO1, ID2, MAPK8IP2, SLC10A6, SLC7A2, KCNMB1, ALDH3A2, EDN2, HMGN5, CCN5, DNAI3, DIRAS1, IL17D, CORO1A, TESC, FABP4, ANXA1, TTC39A, ZIK1, ADGRL4, JCAD, C1S, SNX20, CACNA1G, FAM162A, ACTA2, TACR1, MMP12, SLC7A7, CEP112, RRAGD, SLC16A6, GPD1L, COL5A2, DCLK1, TNS1, B3GNT8, TPPP3, PRRX1, CPE, ACAP1, KLHL29, CRABP2, TMPRSS11A, ZNF83, ALDH2, PDLIM2, PLCB2, TENT4B, SCNN1B, MAP1LC3A, NUPR1, CYGB, ABI1, TTN, CTSS, CUBN, SLC2A10, NBEA, TPRG1, RELCH, SEMA6D, SP5, SYNC, TNFAIP6, LGI2, EDA, NOVA1, TMEM255B, SPI1, TLR5, PI3, CRCT1, GRID1, SACK1C, ACAT1, PTGDS, LAMA2, ALDH3B2, LST1, MCTP1, TSHZ2, WIPF1, ENTREP1, DYNAP, CYP4X1, GREM2, CDH19, LYZ, PHACTR1, CPAMD8, POPDC1, PLXNA2, PLPP1, NXPH3, PLA2G2A, PRSS27, PDE1A, IL10RA, AOC3, ATP8A1, PAMR1, ZBTB7B, LMOD1, KCNN3, FBXO40, MAP1LC3C, CSRP3, LAPTM5, SLC22A23, FBXO8, GSTT1, IL1R1, ALOX15B, PKIA, ALOX12, ARHGEF15, GASK1A, HMCN1, TMPRSS11E, EPHX1, EGLN1, GSTM4, NID2, PAX9, CACNA1C, SNED1, CFH, OSBPL6, NCK2, APLNR, RASSF9, MYB, TRIM72, IVL, SPRR1A, CCL21, MAB21L2, IMPA2, CKMT2, PLIN4, RAB3D, DPYSL2, TNRC6C, HSPA6, RNASE4, IL1RN, SLC26A2, PTPRC, MYOM2, PCDH18, F2R, SPINK5, FOXE1, ENTPD1, KRT13, CENPU, NES, TSPAN11, ANKRD29, SAMHD1, RAPGEFL1, CGNL1, AKR1C1, SDC1, ROBO4, HS3ST2, TMEM200B, EFS, ATP6V0A4, FAT4, RIPOR2, ZFY, NTRK2, HLA-DRB1, TBKBP1, RNF144A, FAM3B, BOC, IP6K3, ARHGEF10L, CYP7B1, KLHL6, ELOVL4, TLN2, CYP2C18, CSTA, FCGRT, ZNF229, PTGFR, ITGA8, COL18A1, GPIHBP1, SLITRK6, SLC66A2, ECM1, ARHGAP4, ADRA2A, FILIP1, TESPA1, RYR3, TMEM79, EPHB3, GDPD3, SCN4A, COL6A6, DNASE1L3, CRHBP, EFCC1, PCDHB13, ZHX1, KAT2B, SBSN, MKLN1, EGR2, LSAMP, TNFSF13B, PREX1, AKAP6, CACNA2D1, PGAM2, RNF212, MUC21, CCL18, KLHDC8A, FLRT2, MT1H, RGS2, PDE1B, MPEG1, TNFRSF11A, IKZF3, FAM174B, KALRN, CCR7, PIK3R1, PPFIA4, MUC15, RARB, FAT2, DIPK2B, FABP5, ACADSB, PINLYP, HSPB6, PPP1R3B, TSPAN12, COBLL1, CD302, TLR4, A2ML1, KRT6B, KMT2C, GSTA4, MPZ, ATP8B2, PCDHB14, EIF4E3, CRYAB, AKR1C2, SFRP1, DOCK8, SLC25A4, LRIG1, AVPR1A, TWIST1, CARMIL3, CSF2RA, IFITM2, CTNNBIP1, NECTIN1, F5, SACK1G, GPR183, DLC1, ARHGAP6, PCK1, SMIM5, EFNA3, N4BP3, GAREM2, P2RY1, MYL11, DOCK2, ELFN1, C15orf62, CBX2, DDX3Y, NSG1, LZTS1, SH3GL3, EEF2K, CR1, HS3ST3B1, GAMT, FOSL2, CST7, FNDC5, C1orf115, SYT8, EBF2, GALNT1, SRL, NKD1, DAPK2, RENBP, KHK, AKR1C3, RNF125, STMP1, ADAMTS2, CEACAM1, TNNT2, DSG3, MEIS1, CCR6, HLA-DQA1, TEX101, LILRA2, SORL1, ATP6V0E2, NPR2, KCNIP3, GRHL1, CBFA2T3, TRIM29, SYNE3, SLC39A2, JAG1, SLC7A4, NEURL1B, SLC46A3, MAP2K6, ACP5, ADGRF5, FLRT3, DYRK1B, MLANA, RTL5, CALML3, HMOX1, IGFBP4, CNKSR2, MAN1A1, TMEM178B, RASSF5, LHFPL6, DKK4, RHOB, GNG11, DUOX1, PHYHD1, FCGBP, FAM117B, LGALSL, CBS, S1PR5, NTN1, NIPAL2, VAV3, HLA-DQB1, GPR65, MYRIP, CCL19, ZNF844, PDGFRL, SPOCK2, AGT, GARNL3, JAK3, KCTD11, ZDHHC15, GSTM3, NR4A1, PHLDB3, DLGAP1, ADAMTSL1, VASH1, ATP1B2, ARHGAP25, SALL2, TNIK, SPATA6, CYP3A5, BEX4, POU2F3, SERPINF1, MYCN, RNF128, FAM124A, ZBED1, SLC7A8, IGFBP2, XXYLT1, ADAMTS17, PODXL2, WNK1, SFT2D2, SOX10, FRZB, CNTN1, CHRD, CPXM1, CD74, PLAAT1, EPHA1, SNRPN, KCNJ2, FZD1, ADCY5, ZFYVE28, NFASC, PRLR, IGDCC4, NOD2, ICOSLG, BCO1, GPR68, OLFM2, ISLR, COX7A1, FBXL16, HLA-DPA1, BCL2L10, PDLIM3, ELN, TUB, ROBO1, ACTA1, EVPL, COL1A1, SLC6A4, SPTBN5, PRKG1, GALNT17, DEGS1, CCL5, OST4, PARD6G, CRABP1, CAMK1D, HAS2, RPL3L, NEO1, PKD1L1, SOX6, SLAMF7, MN1, C1QA, KLRK1, PRODH, BNIPL, ANKRD44, P3H3, CP, CD84, PI16, NCOA1, TCEA3, MCC, ZAP70, TUSC3, BMERB1, ZNF334, CNNM1, STARD5, AHDC1, EPHA3, RGL1, ATP2A3, SV2A, SESN1, CALHM5, HPGD, DSG1, PCDHGB6, PELI1, IL22RA1, PLCL1, ANGPTL2, SLIT3, C1QTNF2, MPZL3, ZNF568, MAN1C1, XKRX, CHRNA3, CDKN2AIP, MINDY1, CD24, REEP2, EBF1, TBC1D10C, CD248, TTC22, SYNGR1, SMIM10, GPR157, IL2RB, ALDH1A2, OTULINL, TAL1, KRT4, ST6GALNAC1, ADAM23, WNT11, SLC2A9, LTB4R2, LY9, RPS4Y1, GAS1, BCL2, MYZAP, AKR1B10, ZNF569, TGFBR3, TCAF2, TM4SF18, FBLN5, NCKAP1L, TRIL, CPXM2, CMYA5, SELENBP1, LRRC4, DCN, SH2D3C, SHROOM4, CYTIP, GRAP2, TINCR, NUAK2, STOX2, NFAM1, PDE4A, DLX5, KANK3, RASAL1, PAIP2B, ARMCX1, GIMAP5, LAD1, CLEC11A, TENT5B, COL15A1, COL3A1, KCNMA1, DMTN, FUT2, BST1, PAQR5, HSPA1B, ZNF750, GNG7, PRRT4, MBNL3, RBBP8, INKA2, ITIH5, STAC3, PCDHGB5, PRKAR2B, S100A10, MAST4, ADCY2, PDZD4, PCDHB16, CLU, ANKRD37, BLNK, MUSTN1, RBP7, FKBP5, SELENOP, PLA2G3, PBX1, S100A14, MT-ND5, ATP8B4, CELSR2, SLC5A1, IGLON5, ATP6V1C2, PELI2, CLEC2B, DAAM2, OLFM1, KRT6A, DEGS2, ANKRD31, ADAMTS9, ACTG2, CHADL, SEMA4A, MXD4, IRX5, FPR3, WASHC2A, RAB11A, FKBP10, CRIP2, HS6ST2, GYG2, TWIST2, HAAO, HSD11B2, SBSPON, SFRP2, EMP1, MAFB, IL3RA, RPH3AL, NELL2, SIAH3, NEBL, IRF4, RASAL3, FGFR3, IL2RA, PDE9A, IL1R2, SLC16A4, SYT11, MAP4K1, FAM149A, RBM20, BNIP3, AADAC, NLRC3, PTPN7, FZD8, SLA2, KCNAB1, LGALS7B, SUSD4, SGCE, CYP2R1, VPS35L, NUDT7, MAPT, RNF130, ANXA6, HLA-DMB, AEBP1, KCNQ1, NCOR2, COXFA4L2, CA12, FRMD4B, FCGR2A, PDPN, HBB, SLC9A9, PARD3, ADRA2C, PKHD1L1, FNDC1, EGLN3, PCDHGA12, ZNF486, CAMK2B, SCN2B, AGA, LY6D, EMID1, IRAK3, CACNA2D4, IRX3, ABLIM2, C11orf96, NAP1L3, DLG2, GLI3, LRRN4CL, ACE, ZNF737, GPR155, PALLD, SEMA3F, BMP7, TF, TBX3, CNPY4, GADD45G, CRISPLD2, COL6A2, ADGRB1, PER2, TBL1X, GRIN2A, HNRNPH2, ACOX3, CLEC3B, NREP, GPX2, FOXN3, PCP4L1, SCARA5, ICA1, SLC38A4, APOD, ERC1, EMILIN2, CD86, KRT2, KANK1, FAM25C, CDO1, GLTP, KLF5, ABLIM1, TIGIT, STARD8, LRIG3, RDH12, S1PR1, PTP4A3, COL5A1, PLEK, DEPDC7, KRT78, SLC40A1, GPC3, MAMDC2, ADGRA2, CARNS1, TNNI2, ADGRL1, HTRA3, LARGE1, ELF5, ENPP4, ZNF347, ECM2, DIRAS3, SPRR2B, MERTK, HLA-DOA, OGN, SCUBE2, THBS4, PITX2, RAET1L, TP53AIP1, EDNRB, LXN, TLR7, CES2, PLVAP, PCOLCE, NPR1, ISM1, NOS3, UBR3, NOSTRIN, FKBP7, PADI2, RBMS3, WDR47, PLEKHA1, F10, TMT1A, MAGEE1, CCL26, ARHGEF26, HSPA4L, HHEX, CMTM7, SCN1B, PER3, LRRN1, SIGLEC1, IL34, MYLK2, CDH11, FADS6, ADCY4, MAGI2, CLYBL, CD33, PPP1R16B, NUCB2, COL8A1, CHRNB4, EVA1C, LYNX1, PCDHB11, LDHD, KDM5D, RGS11, GFPT2, BTK, LDB2, PLBD1, DNM3, VSIG8, LPAR6, NOTCH3, SEMA6A, SLCO5A1, RASGRP4, SPRR1B, EFHD1, CSTB, PPM1L, COLGALT2, ZNF738, FOXP2, VSIG10L, APBB1, KIF17, SCNN1D, TNNC1, ARHGEF4, PIGN, TGM5, SOX8, SHC2, NKPD1, PIK3AP1, USH1G, CD3G, CLSTN2, NOTCH4, KSR1, ZMAT1, C5AR1, MYCBP2, MME, OLFML3, TMEM63C, CTSK, ASPN, ANGPT1, THSD7B, HSPB2, CD79B, CYSRT1, DIO2, MPZL2, FBN1, P2RX7, MAF, HEYL, FAM171A2, PALD1, HCLS1, ACAA2, GRIP1, RFTN2, TMEM220, GAL3ST4, MTMR10, SYNM, SLC35C1, CYS1, ALDH4A1, SFRP5, LDLRAD4, FCGR2B, ARID5B, SPARCL1, SLCO2A1, LMOD3, PRDX2, CPNE5, CLEC7A, ESAM, RASGEF1B, EFNB3, FEZ1, MLIP, CES1, DLG4, CYP27A1, IL12RB2, SERPING1, COL6A3, FAM110D, EPHA4, ITGAL, RAB37, SLC29A4, ADIPOQ, PRDM1, SCEL, PSTPIP1, FGF18, HLA-DRB5, SERPINB2, ZC4H2, ACHE, GPC4, S100A8, KCNK7, AMOT, MPP1, ARHGEF25, BORCS7, CFTR, CD28, TBXAS1, EEPD1, CISH, SPON1, CXCL14, SPTSSB, TLR8, ZNF43, CCL8, SGPP2, TTC28, CAPNS2, TRPM6, TRPS1, SRGN, ANGPTL1, CEMIP, RYR1, PDE2A, PIK3CG, S100A16, ST6GAL2, COL1A2, PIK3R2, FOLR2, PARD3B, MEGF9, UTY, CDON, ATP1B3, GLIPR2, NRAP, CYP4V2, PTPRN2, BDKRB2, FXYD6, DIPK1B, TMOD2, MYO1F, ITM2B, CNKSR3, KRT31, PPL, DEPTOR, TMEM150C, DHRS4L2, GFRA3, KIT, BCL6B, GALNT15, PRRG4, TPPP, NCAM1, ANKRD23, LCK, ITM2A, CD14, ANK3, LEF1, DCLK2, ITPKB, CCDC3, MXRA8, LYPD3, BLMH, SLC38A3, SLC22A17, DUX4, RGS16, FLI1, MYBPC2, ABTB3, TUBA8, AR, CHN1, ADAM33, GAREM1, RNASE1, DUSP1, CLN8, CD5, PYGM, NFIA, TRPV2, PDE6A, E2F2, ATP2B2, ATP10B, RASGRF2, PDK4, PTCH2, SDR16C5, EGFLAM, CKM, TEK, PAG1, ZNF254, KCNJ5, CEACAM5, NLGN4Y, DDR2, CRY2, RTN4RL1, GLT8D2, PTPN22, NCF4, CD96, AOX1, GBP6, TGFBR2, ABCA8, TUBB2A, FGF12, COL23A1, CAPN14, DSC2, NDRG4, PPFIA3, CRAT, ABI3BP, RC3H1, HDC, PLXDC2, CBR3, MFAP4, SCN4B, GRIA3, ACSS1, GRIK5, LFNG, CNN1, SPN, SIPA1L2, SSC5D, MFRP, RNF122, SLURP1, SFN, PRICKLE2, LILRB2, MATK, EGR3, MMP3, GJB2, LONRF2, PLPP3, CRLF1, SAMD5, PLN, TP53INP2, PRELP, FLT4, WDR7, CDIP1, TMEM37, HLA-DRA, TNFSF12, KREMEN1, BAHCC1, POU3F1, CEBPA, LILRB5, ACKR3, CHI3L1, GPR143, GSTM2, SLAMF8, LRRC25, BICDL1, LTBP1, LTB4R, SLPI, PRKCB, SLITRK4, TMPRSS11B, FLT1, LRRC26, HOMER2, EDNRA, JSRP1, TIE1, NPR3, KCNE3, ACSS3, HLA-DMA, ITGA7, CHFR, HRC, TMTC1, AHCYL2, SHC3, CHST1, APCDD1, HNMT, KRT5, MS4A4A, SLITRK2, TSHZ1, GFRA2, P2RY8, ADH1B, KCNK10, PMP2, SPATA18, ADGRD1, FERMT3, GPER1, ARHGAP31, GATM, PEG10, LRRC4B, RORC, HIP1, CAPN3, WNT4, NPL, MMP9, SBK1, EVI2A, PLIN1, TIPE3, CALCRL, SETBP1, STK32B, TNNC2, SCAMP5, CERS4, TTYH2, MFGE8, FLG, CREB3L1, CEACAM6, THEMIS, SLC9A4, KLHL25, TNXB, TMCC2, CYP4B1, GLCE, SOX18, ITPR2
Column: 41598_2019_44143_MOESM4_ESM.xls-Sheet1-Unnamed_56
Caption: Dataset 3

Genes (609): MORN4, ADAP1, MTRF1, CPAP, NCEH1, ASS1, EPCAM, ST6GALNAC5, SPATA17, AMH, EME1, CFB, FBXL2, SRGAP3, MED12L, LDHAL6A, KRT18, RNASEH2A, RUNX2, SEZ6L2, CIBAR1, CDC20, CCDC24, PTPRU, ZNHIT2, C1QL1, CDC6, CLDN16, INHA, TMEM52B, IQGAP3, DLK2, SLC16A3, ZNF488, CENPF, CENPV, RPL39L, METRN, SLC26A6, GABRE, CENPA, EPHB2, CAMK2N2, LAMA5, DSG2, RASD2, BCAR3, DMBX1, PRSS53, VAV2, GSDME, AURKA, TMEM132A, STAG3, SPC24, IL23A, ANO9, DNASE1L2, FOXD2, PLK1, ARPC4-TTLL3, LAMC2, PLAAT2, RIMS2, CFAP58, BIRC5, SLC9A5, INHBB, TNFAIP2, GPRC5C, SPDEF, FST, BCAT1, CDK5RAP1, CHPF, PTPRH, PYCR1, C5orf34, HRK, CTNNAL1, SLC4A3, TCEA2, DNHD1, ANKRD61, PSRC1, STEAP3, PRELID3A, CDT1, RUMY4, SIX4, LAMB3, WNT10A, RUMY1, UCN, BCAS4, FAM20C, ABCC3, FOXL2, WDR54, ALDH3B1, PXN, GNGT1, CDH3, RAD52, LAMA1, CFAP263, CLDN3, INPPL1, MISP, RP1L1, PSG4, PROCA1, FANCI, SYT1, TRABD2A, TEDC2, CYP27B1, GSDMB, TONSL, LIMA1, AOC2, DHDH, CLMB, MELK, ACY1, RBP3, KLHL5, SPECC1, SRPX2, SPACDR, DCBLD2, NME9, ASPHD1, HOXA3, NUSAP1, SLC25A27, SCRN1, SLC68A1, CILP2, RAD51AP2, PKMYT1, PTK7, ERFE, KREMEN2, CDCA8, MMP1, AUNIP, EGFL8, AGBL2, DKK1, C1QTNF6, PSTPIP2, FOXA1, TMEM156, LIPT2, CRACR2B, ARHGAP8, CATSPERQ, VGLL1, PROC, GBP3, AARS1, SPIRE2, MUC4, SHMT2, TSSK4, BMP1, EVA1A, RHPN2, ARHGAP11B, TGFBI, KYAT1, HSF2BP, PRC1, LY6K, CDKN3, DEPDC1, UBE2C, NKX2-1, RHEBL1, HTR1D, IER5L, SPEF1, NEURL1, KHDC1, LAPTM4B, HMGA2, BCAR1, PTTG1, ARRDC4, DEPDC1B, SLC29A2, FHAD1, DHCR7, TK1, SLC7A5, MT1F, ANKRD18B, S100P, PCSK4, HAGHL, LRFN4, HOXD10, ARVCF, MCIDAS, CCNO, HOXA4, REM2, AURKB, NOXA1, ADAMTS6, PTPDC1, CFAP43, ARMC9, LEMD1, KRT8, PTGES, FER1L5, DDX11, ARHGAP29, ACP6, MICB, PLAG1, TRIM6, PVR, MROH1, SH2D5, SPATA33, ST6GALNAC2, TSPAN15, VGF, CHTF18, DYSF, CA9, SULT1A4, P2RX4, FADS3, STRA6, DBF4B, STC2, MYBL2, PIF1, HMMR, HEXIM2, HES7, CDC25C, ZP3, GRIN2D, PROSER2, ANKRD10, PIERCE1, SLC2A6, OSBPL7, RCOR2, MSX2, SLC52A1, PPP4R4, PTPRR, GALNT6, OIP5, CIT, MTFR2, BEST4, RUMY2, MYRF, PRR5-ARHGAP8, MELTF, FBXO2, SOX30, CGB7, LHX4, NEK6, ADAMTS13, RPS6KL1, LDHB, DPH7, PLAAT4, TTLL13, NDC80, ENTR1, CTRL, CCNJL, HOXC9, SDSL, CCDC17, INCA1, CEP72, SAA1, OVGP1, GPR39, FIBCD1, ERP27, ARSI, PTHLH, PLAU, TUBG2, SPEG, KCP, MSLN, NRG4, MTHFD1L, KIFC1, PRR11, IFITM10, STRC, STX1A, TINAGL1, UBE2T, SAXO4, AIFM3, CCDC57, PRR15, MCM2, PRCD, WFDC2, TRIP13, CERCAM, ATP6V0D2, MAFA, BUB1, SAA2, DNAJC6, FAM229A, CCDC40, IRX4, ITGB4, ARTN, DLGAP5, SPAG5, RTP4, RAC2, XDH, DDIT3, FIRRM, KRT81, GRAMD2A, DNAAF3, CENPW, TOMM34, HOMER3, ANKRD36B, ADA, ITPKA, YJEFN3, PNPLA3, TMC5, FRMD5, DLX6, NEK2, HOXA7, ZNF695, RHBDL1, CLMN, SMPDL3B, NEURL3, ERN2, FZD2, HOXC6, GPRC5D, ACAD11, ANLN, NUF2, RAG1, HROB, KNSTRN, NAT14, TOR4A, RAB26, LAMA3, P3H4, HJURP, NTF4, PKD1L2, PAQR6, SALL4, MDK, QSOX2, POPDC3, CCDC9B, CFAP119, XRCC3, SEMA4F, BMF, FKBP6, HOXC13, TTLL10, LOXL2, CABYR, MCOLN3, PLAAT3, FHOD3, CPNE7, HOXC4, LURAP1L, DENND3, SACK1E, SPAG4, CYP1A1, SEMA3A, CHKA, INHBA, RECQL4, NUP210, SLC44A4, HOXA10, IL24, WDR27, ASNS, LYPD1, ICAM5, TG, TRPV1, RAB17, TRIB3, ACY3, GTSE1, GUCA1B, ECT2, ZNG1E, MUC20, ARFGEF3, ACD, COL4A6, MYO16, MSH5, PIMREG, MGAT5B, FGD3, GDF15, AGRN, PDZD7, CPZ, ZNF385C, LRRC73, PANX2, CFAP57, SCGB1A1, ATP6V1B1, NFE2, MAPK8IP3, NDUFC2-KCTD14, CEP55, GAD1, BRICD5, SERINC4, FOLR1, C6orf141, BLM, MRM1, TPX2, KIF14, HAP1, E2F7, SNAPC1, KIF2C, AGAP9, GNRH1, CFAP251, ITGA3, KIF20A, COX6B2, TROAP, COL4A5, MT2A, NPIPB3, CTXN1, NPIPB7, SLC25A35, NTN5, KIF4A, ZNF169, GATA6, SPOCD1, PLOD3, RASGRF1, GFI1, CLDN4, MMP13, RBCK1, B3GNT3, CDCA5, PCK2, TESMIN, TMED7-TICAM2, NUP62CL, TGM2, ANKUB1, EXD3, IGF2BP3, LIPG, FA2H, TBC1D3H, PABPC1L, BUB1B, TERT, CLDN9, CATSPER1, CCNB1, KIF18B, CDC42EP3, KMT5C, KCNH3, TMEM44, KCNN4, LIF, APOBEC3B, CDK18, UNC5CL, TOP2A, CCND2, MICA, MUC16, ADTRP, CAMK2N1, HMGA1, ZNF789, PIP5KL1, PADI3, VWA5B2, SPINDOC, IL11, PDP1, NXNL2, CCNB2, PHLDB2, HOXA1, ISYNA1, ACOT9, B4GALT4, DTX4, CCDC14, KIF18A, PNCK, GDA, CARD19, MAST1, HDAC9, PCSK9, DOK7, MMP10, RHPN1, RHOBTB3, OGT, PSMC3IP, ARAP3, GIPR, KRT86, P2RY6, OLR1, EXOC3L4, PLXNB3, WRAP53, NGFR, TCIRG1, RTN4R, GRM6, LCN12, SULT1A2, NKX2-8, CDCA3, CCDC39, PCED1B, SULT1E1, WNT3, KIF23, HOXC11, AMTN, TBC1D3, SYNE4, CATSPERZ, PIGL, PPP1R1C, GRIN2C, FOXL2NB, GAA, LBX2, ELFN2, MC1R, ENO4, CCDC78, LARP6, HOXB6, FYB1, KNDC1, MOK, IGF2BP2, SCX, TSPAN1, GOLM1, HOXB7, NICOL1, STRIP2, COL27A1, CHCHD6, IFNE, FXYD5, ALCAM, ALDH1A3, WNT7A, GATA3, CMSS1, SYT12, RFC4, FBN2, RSKR, DUSP9, CXCL1, SLX1A, SLC3A2
Column: 41598_2019_44143_MOESM4_ESM.xls-Sheet1-Unnamed_64
Caption: Dataset 3

Genes (1386): RUNDC3B, ATP2B2, KCNAB1, CXCL14, KLF6, TNFRSF18, SERPINB3, DPYSL2, ADAMTSL1, ENPP4, MUC15, OLFML2B, ASPNAT, COXFA4L2, ADAP2, GLTP, EBF1, NCCRP1, APOBR, THBS4, ZFP36L1, NKG7, CD3D, RGS11, GAREM1, SNRPN, DEGS1, IGSF6, FBLN7, KCNJ2, THSD7A, ZNF501, CYBRD1, IRAK3, CSF2RA, C5AR2, MYOZ3, MXD1, SLC6A4, SLC16A9, MAP3K1, RGS5, PLIN4, CES2, FAM25C, FRMD4B, CTSW, FLT4, KCND3, CTNNA3, GSTA1, IPCEF1, PCSK2, CHIT1, PERM1, PLAC9, ZNF844, CNN1, FXYD6, CCL2, SYPL2, MUSTN1, ZBED6, RARB, ARHGDIG, GRHL1, TCEA3, STOX2, ZNF254, S1PR1, GBP6, LYPD2, TRA, PTGER3, KDM7A, PTPRC, DNAI3, FHL1, IL22RA1, TFEC, CBR3, LY6G6C, FCGR2B, ZBTB7C, WFDC12, FCGRT, MS4A7, NTF3, RAPH1, SASH1, DHH, SLPI, RCAN2, RBM47, ABCC9, AMOT, CYFIP2, CLCN3, MMP16, HBA1, SYNM, FBXL16, HLF, COL11A1, GYG2, ABCB4, RASSF9, HEPHL1, NFAM1, RGL1, SOWAHC, LRRC2, SGPP2, IMPA2, DOCK9, GPM6B, RNF144A, SLC6A17, OR7E24, PRLR, PMEL, PCP4L1, PRDM1, IQGAP2, ZNF750, NUAK2, HOXD3, EGR3, PNMA2, AQP1, GJB6, PLA2G4F, MAMDC2, SPN, JCAD, GRIK3, ZFP36L2, LNX1, FKBP7, PSTPIP1, MXRA8, RHCG, SFRP2, RHBDL3, FERMT3, PNMA8A, CYP27A1, ANKRD31, IL36R, PDLIM3, CA3, AFF3, CSRP3, H3-5, GREM2, VWF, PDE6A, CD28, CCL5, TEX101, TMPRSS11F, DACT2, AVPR1A, GAS7, FAM3B, ZNF429, ALDH2, SCARF1, GJA4, GAN, CA12, CFP, HSPB6, IL36G, PAQR8, IRX5, FAXDC2, RARRES2, SDR9C7, SLC4A4, RGS2, DCHS1, DIPK1B, CLEC3B, PLCL2, S100A9, MYLK3, CLIC3, ARHGAP31, SBSPON, UPK1A, KIF5C, CPXM2, ATP1A2, LPAR6, TMEM204, CXCR2, CXCL10, RNF122, MATK, RASAL3, RTL5, PLBD1, PHACTR2, ZDHHC15, CYSRT1, FCGR2A, DSEL, COL6A3, KRT2, CLEC11A, FES, MANSC1, HLA-DRA, HLA-DRB5, CWH43, HSPA1B, C11orf21, ACTA2, CYBB, PROX1, POF1B, MFRP, GNB4, TIE1, CYTIP, SPRR4, CD53, PLSCR4, PARM1, RNASE1, RIMS4, FGR, IL2RG, CADM1, SHANK3, EFCC1, PRKG1, FIGNL2, FUT2, ENDOU, GPIHBP1, PCDHB4, IGFBP5, ELN, JAKMIP1, DSG3, EMCN, ATP8A1, CD3G, HRC, PRELP, PARD6G, RDH12, ANK2, TMEM132B, MYOM1, ATP13A4, NRROS, PITX1, CASS4, C7, CPEB2, ZNF677, ARMCX1, SHC2, SPRY1, DSP, ANKRD37, MERTK, PALMD, GRAP, ZNF711, FZD1, TSHZ1, AOX1, EMX2, KDR, CTSS, KCNK7, LSAMP, CD209, EXPH5, CSF3R, ECM1, FAT4, OSR1, UNC45B, MAOB, COL14A1, GABRA2, SSC5D, FGD5, CACNA1C, ANGPT2, PCDHGB6, ARLN, FXYD1, ATP2A1, PPM1L, TIPE3, PPP1R16B, CAMK1D, VSIG8, SLC38A3, SLC16A6, SPRR1A, PIGN, RASGRP1, RNF11, FKBP5, FADS6, APOBEC2, DNAJB5, SRGN, GPR65, SH3BGR, SIPA1L2, NCOR2, ALOX12, TSPAN11, GCM1, TPPP, GRAP2, CD8A, ACTA1, EMP3, CAVIN2, GRM3, ATP8B4, CGNL1, RHBG, LNPEP, UBL3, ZFP36, GJA1, EVPLL, ARHGAP6, DGAT2, PGAM2, ADCY4, FNDC5, RORA, ATP2A3, SPINK5, RAI2, PDE1A, PHACTR1, ACTN3, PLAAT1, STK32A, ADH4, SLC51B, MYH11, SCN1B, APLNR, UNC13B, DOCK10, GSTM2, LY9, TMEM220, NEXN, TUB, MGST2, GGT6, MLANA, FGF18, HAL, PMP22, LGALSL, F2RL2, ADGRF5, ACE, PDE7B, TNNI1, GRID1, RIMKLA, TAGAP, PRSS3, LRRN4CL, HDAC4, PTGIS, IL34, PXDNL, SH3RF3, SLC16A11, LMCD1, HLX, MYOZ2, TMEM154, SLCO2A1, TENM4, MT1G, AFF2, DUSP1, MTSS1, CYTH4, COL1A2, C1QA, KLF5, RHOJ, SPRR2D, CYP2J2, KRT31, ARMCX3, PDE4A, SLC25A25, LRRC25, CLIC2, LILRB1, HCST, SLC16A4, TWIST2, PLXNA4, NHLH2, GK, IL17RD, NPR3, HIPK2, BMP2K, CELF2, SGIP1, NOD2, ABCA8, KCNE3, SAMSN1, ABI3BP, NBEA, TMEM52, HAVCR2, CNTN4, IL17D, SERPING1, SELL, PDE1B, PCDHB3, DCN, MEIS1, ST8SIA4, FAM117B, ARHGEF26, ERO1A, CKM, GPRASP1, RHEX, SLC29A4, MTF1, ZMAT1, TMPRSS11E, SPTSSB, PID1, SLAMF6, FLI1, RPL3L, MAN1A1, SLC26A2, TIFA, EPHX3, THBS2, CNKSR3, VIM, SHROOM4, APOD, FAM78B, LAIR1, TRPS1, FAM149A, PCDH18, CHRDL1, MPZ, RIMS1, LANCL3, HBB, TET2, SFRP5, BICDL1, KCNE1, JMJD7-PLA2G4B, PDGFRL, PITX2, SDCBP2, DGKI, ADCY2, PRIMA1, MAP1B, FOXN3, GPR143, BHMT2, RUNX1T1, COL8A2, PLCB2, CSF2RB, LGALS7B, EFHC2, TNFRSF1B, SPRR2E, NEXMIF, A2M, IL10, KLF4, LEPR, LGI3, MUC21, LAMA2, PKIA, PTGDS, HLA-DOA, NR3C2, PDE3B, SDC2, KRT4, PLXDC1, CD93, PIK3AP1, ZNF208, TIAM1, FCER1G, HERC3, TIMP4, CCM2L, UBASH3A, AGT, HSPB2, GIPC2, TMEM25, CH25H, RAET1E, MAB21L4, ARHGAP25, PTPN22, NLRC3, SLC2A4, GZMM, PLEK, TGM1, POPDC1, S100B, RNF222, ZNF469, C1orf162, PECAM1, EDNRA, ELOVL4, CACNA2D4, DNALI1, FTCDNL1, PRPH2, BICC1, FGF5, CD37, CSF1R, HSPB7, LYPD3, ATP10D, SIAH3, POLR2J2, ZNF662, TMPRSS11A, COL4A4, GATM, ADAMTS17, PCDH19, KRT16, ANKRD23, DPP6, GAB3, ALOX15B, LRRC32, RASGRP4, HNMT, MYOT, DNAJB4, BARX2, DENND2A, PDE4B, DUSP2, UTRN, ENTREP1, USP2, ADA2, PLVAP, CSRNP1, HMGN5, EMP1, MYZAP, DYNC1I1, SEMA6A, SFRP1, KLRK1, EMILIN1, CES1, MMP2, ABCA6, BARX1, SLAMF7, COL18A1, EVPL, STAC3, VENTX, CORIN, CDKL5, SLA2, SPON1, FZD8, KLHL6, CR1, NIPAL1, SOX10, MYOM2, SYNPO2, ATP6V1C2, PPP1R3G, GRIA4, DLGAP1, ZAP70, TSPAN32, GSTM5, CCR6, SPRR1B, C1QTNF2, PAQR5, CACNB4, SCN4B, ZBTB16, NPR2, FAM180A, PPL, OSBPL6, OTULINL, ITGA7, ZNF569, DSC3, RASGEF1B, GPD1L, ITGB3, ALDH9A1, ARHGEF12, SMIM5, ZNF280B, CDKN1C, SAMD3, TGFBR3, ITPRIPL1, IFFO1, CDH19, ICA1, TMEM45A, KCNQ1, NFIX, PER3, LUM, ZNF132, COL6A6, GEM, SIGLEC14, IRF4, VCAN, ITIH5, EPGN, SCEL, TNFRSF19, SCN3A, NAV3, ZNF331, ADH1B, FUT6, ENTPD1, NHSL2, MDFIC, EGFLAM, TRPC6, CPXM1, LCK, TRPM6, TUBB2A, PTK6, CNTFR, DTNA, KCNJ3, HLA-DPB1, CKMT2, PIK3R1, LY6D, SOX6, HSPA4L, TRO, ACTN2, SERPINB2, ADAM33, CPE, ARHGEF6, ENG, POGLUT3, KIF26B, CRLF1, FBLN5, SHE, PEBP4, IGFBP4, RGMA, CD300LG, EBF2, UBE2QL1, C3orf70, RAET1L, CPEB1, SELENBP1, JAM3, ABLIM1, VCAM1, SLC7A4, TAGLN, CNPY4, RCN3, CREB3L1, IL1R1, ZNF185, NFATC2, LMOD3, CYP2C18, CTLA4, ITPR2, HLA-DRB1, PDGFRB, DPT, RPH3AL, TRIM29, ZSCAN18, NOSTRIN, FGFR1, CD302, ASB11, POU2F3, SLURP1, SCNN1B, STARD8, LVRN, PTPN7, BCL6B, SDR16C5, GPR183, F10, CPQ, NCAM1, ADIPOQ, ITGAL, ETNK2, KLHDC8A, USHBP1, CRISPLD2, ZNF415, EPHB1, TMEM79, MYOM3, GPR173, BMX, SH3BGRL2, KHDRBS3, RCSD1, KAT2B, CARNS1, ITGA11, PLA2G5, SLC15A1, ZNF737, SACK1C, PCOLCE, MYLK2, PCDHGB5, CD5, TMIE, LAMB4, ASB2, RNF157, GUCY1A1, TTC39A, PKP1, DCP1B, PLCL1, CD84, CAPN14, CPVL, DIXDC1, BPGM, ADAMTS9, TAL1, FBLN2, CPS1, SLC9A9, FAM107A, ANKRD44, COL1A1, DTX1, MAP1LC3A, BTG2, GDPD3, MB, KIF19, LMOD1, ANPEP, COL6A1, DEPTOR, TMEM108, IGLL5, LYNX1, CMYA5, MYL11, TENT5C, CPEB4, TP53INP2, TNRC6C, GPX3, PRUNE2, KIF1A, OSBPL8, LRRC4, SNTB1, DSC2, IL33, TNS2, PLD4, COL21A1, PCDHGA2, TTN, DENND2C, RENBP, DLL4, FETUB, CD79A, PDLIM2, ANXA1, SGSM1, MAL, ZHX1, GNG2, FAM174B, CNFN, DLG2, SELPLG, ZNF334, FRY, FPGT-TNNI3K, ACSS3, FLG, MMP23B, AOC3, RAB37, FHIP1A, FLT1, TMOD4, CAMK1, CALCRL, PPP1R14A, ZNF470, NAGK, FHIT, DOCK4, BMPER, TNNC1, KRT6B, ACVRL1, AIF1L, CTSK, CDH11, LONRF2, NRXN1, WIPF1, ITGA9, B3GNT8, ARID5B, CYP7B1, IL36RN, HTRA3, THEM5, TSHZ2, IGSF10, CD34, MT-ND5, PPM1M, ELMO1, DSG1, TRIL, TNFRSF11A, KCNMA1, VIT, CDH6, ADCYAP1R1, HSPA12B, PPP1R3B, NR4A1, SORBS1, PCOLCE2, AEBP1, GSTM3, PERP, BMERB1, FARP1, DCUN1D3, KLHL38, EDNRB, ZNF135, FITM1, CD200, ZNF853, ICOSLG, MAN1C1, NOTCH4, ACP3, PCDHGA12, FLNC, HIF3A, BOC, LST1, SYNPO2L, S100A1, ZEB1, GALNT16, NEB, LRRN3, FOXF1, BCL2, TPRG1, TMPRSS11B, CD96, ST6GAL2, CRTAC1, MEF2C, FZD10, ACACB, ANGPTL2, ADGRD1, SERPINB8, APBB1, MRLN, ERG, ATP1B4, SAMHD1, FABP3, PI16, PCDHB11, NEBL, PDE2A, ECM2, PRG4, GPR157, CEP15, ENPP1, SFN, PALD1, SOSTDC1, ENPP2, CD8B, GRHL3, IL2RA, SNX31, SESN1, MYEF2, COX7A1, PCDH12, NELL2, ADGRG5, DOK6, HLA-DQA1, BEX4, FLVCR2, TMEM178B, KLF15, LGALS12, CD24, MEGF9, JCHAIN, GRIN2A, SNED1, NR4A2, TRABD2B, DDR2, LY75, SLC47A1, CCR7, WNT5A, IGDCC4, EPS8L1, DIRAS3, KREMEN1, NOVA1, MMP9, ZNF43, FNDC1, MYCN, LOXL1, KRT10, EMILIN2, LRRC17, IFFO2, PDZD4, PIK3CG, TMEM150C, KRT6A, UCP2, FZD4, FAM241A, MGAM, IGSF9B, ANXA6, DNASE1L3, SERPINB4, CYP4V2, CD4, JAM2, GJA3, SBSN, IL10RA, C11orf96, HOOK3, VSTM4, NPR1, LRRK2, ADAMTSL2, CLEC4E, ACAA2, LDLRAD4, SLC24A3, GNG11, PDGFD, PKHD1L1, ZCCHC24, NOS3, FGL2, TNS1, SIGLEC10, TMOD1, CHN1, HCLS1, NFIA, PLIN1, SLC9A4, B4GALNT2, STX19, MAPK4, CSTB, CACNA2D1, HLA-DMB, LAPTM5, CNKSR2, TLR7, HLA-DPA1, ADPRH, N4BP3, STAB1, RASL12, BNIPL, COL3A1, CHI3L2, CMA1, PRSS27, CALHM5, OLFML3, GJB2, BTK, LGALS2, AKAP19, ALDH6A1, P2RY8, LYPD5, ANKS1B, LTBP1, ARHGEF15, GNG7, SCUBE2, FAM135A, FBXO40, FILIP1, GSTA4, LYZ, SYNE3, CLDN19, DEGS2, EGR2, PRICKLE2, ELFN1, KLF2, CACNA1H, DOCK2, CFH, SIGLEC1, PELI1, DSC1, POU3F1, MAST4, OXER1, RAB25, SLC40A1, GLT8D2, DAAM2, TNXB, SYT11, DCLK1, ROR1, SLC7A2, USP6NL, SCN2B, WDR7, PLXNC1, RORC, NKAIN1, SFT2D2, HAS2, MS4A2, CALML5, CCDC69, PHYHD1, LILRA6, POSTN, KLK11, HLA-DQB2, FOXP2, RGS16, CAB39L, EVI2A, RBP7, LAYN, DYNAP, THEMIS, MYO1F, HMOX1, SCARA5, SPARCL1, PPP1R3C, TNFSF12, ZEB2, ZFP28, ISLR, SULT2B1, GIMAP1, COL15A1, MAP1A, NRTN, A2ML1, SLC19A3, MPZL3, PDE6B, FOXP3, SEMA3G, FBP2, OLFML1, PLEKHG1, NCALD, SIRPB1, CADPS2, TNNC2, DPEP2, DOC2B, LRRC38, EFHD1, SLITRK4, GMFG, GPR4, KCNE4, ARHGAP9, TGFB3, PCDHGB3, TRIM72, SPNS2, RYR1, GPC3, KRT13, DOCK11, HAAO, TPSB2, TCAF2, ACR, ATP6V0A4, MPEG1, METTL24, FMOD, SALL2, RGS4, RASSF2, JSRP1, FNIP2, MYO1G, KCNN3, CSTA, PYGM, ANKRD35, ADGRL2, RELCH, ZNF418, TCAP, ATP1B2, GAS1, NES, MFAP4, KANK1, ELF5, CASTOR1, ENO3, SERPINB9, MPZL2, MCF2L, TAMALIN, RHOB, TMEM176B, GNRHR, PAMR1, ANKRD62, INMT, IL2RB, FGF23, PGD, TRPM1, DDI2, SNX20, SERPINB1, DNAJB1, IVL, SPOCK2, EIF4EBP3, CD33, KALRN, LILRB5, VASH2, KANK3, GUCY2C, HOOK1, KLHL33, CAND2, PLEKHO1, TMEM47, CAMK2D, FAM47E-STBD1, CRYAB, TMEM119, ISM1, OLFM2, ADGRA2, NRXN2, LDB3, SHC3, ITM2A, GYS2, CLDN5, WNK1, APOE, TTC28, P2RY1, CASQ1, SLIT3, CORO1A, RASD1, TENT5B, NFATC1, OLFM1, CCDC102B, CYP3A5, GZMB, HSPE1-MOB4, MSR1, SVIL, LILRA2, CAMK2B, GFRA2, NCF4, GGT5, ADAMTS2, LIX1L, GFOD2, IRAG1, SLC46A2, OVOL1, HS3ST3B1, SRL, KRT78, CAVIN4, TNFSF13B, S100A16, STXBP5, CCN5, PRR29, RNF125, FCGBP, LHFPL6, FAM184B, TCF4, HEPACAM, HSPA6, AZGP1, GALNT15, LILRA5, MYB, CFD, MSRB3, PDK4, SUSD5, SLC13A4, TFF3, FILIP1L, PCDHGA5, P4HA3, ARMH4, ANKRD22, MEFV, PTN, CD55, CSRNP3, ESAM, MAML3, NDRG4, ALDH1A2, NEU4, HOPX, COL6A2, WAS, LIMS2, SLITRK2, FFAR2, ENPP6, CD6, SLAMF8, LPAR4, GLIPR2, GPC6, KLK7, PLPP3, NCKAP1L, TM4SF1, RASGRF2, SPRR2A, ZNF626, STC1, PARD3B, GPD1, MEI1, SH3BP5, PRKN, TSPAN7, CEACAM1, PLCXD3, CRAT, SERPINF1, DIPK2B, TESPA1, STX11, DIO2, ADARB2, S100A14, MCAM, HMCN1, CALML3, TBXAS1, MAFB, LYL1, NAP1L2, BGN, XYLT1, PAG1, FAM124A, ASPN, GASK1B, NUCB2, CD27, MFAP5, SAMD5, SEMA6C, CDIP1, VSIG10L, COL4A3, BST1, NYAP2, NXPH3, MAGI1, RNF212, MFAP3L, C5AR1, CD300E, APBA2, PLA2G4D, MGP, SOX18, TLR4, RNF180, NCOA1, FAM86B1, SV2B, MAP1LC3C, TTC22
Column: 41598_2019_44143_MOESM4_ESM.xls-Sheet1-Unnamed_72
Caption: Dataset 3

Paper: PMC6547758 (part 4 of 6)
